Gene lists read by software from the paper's tables and supplementary files (Rummagene). Names were converted to human gene symbols, whatever the organism studied; row order is not kept.

Genes (8): BMAL1 CLOCK CRY1 CRY2 NR1D1 NR1D2 PER1 PER2
Column: cells-14-00517.nxml-Table_A1-Primers

Genes (9): ALDH1A1 ALDH2 CDH1 CDH2 NANOG POU5F1 SOX2 VIM ZEB1
Column: cells-14-00517.nxml-Table_A2-Primers

Genes (8): ACSL4 CHKA DGAT1 DGAT2 FASN PKM PLIN2 SREBF1
Column: cells-14-00517.nxml-Table_A3-Primers; cells-14-00517.nxml-Table_1-Genes

Paper: PMC11988071
